Paper: PMC1669773
Source: Rummagene, which extracts columns of genes from supplementary tables. Genes are given as human symbols even where the study used another organism, and not in the table's order.

Column: gkl813.nxml--Protease_name
Caption: focused on collecting information about matrix metallopeptidase PEs from the articles reporting original experiments (**Table 3**)  Number of proteolytic events in major metallopeptidasesMMP-1MMP-8MMP-2MMP-9MMP-3MMP-7MMP-13MT1-MMPMMP-20MMP-26
Genes (9): MMP2 MMP20 MMP9 MMP13 MMP8 MMP14 MMP26 MMP7 MMP3
